Paper: PMC10175263
Gene lists read by software from the paper's tables and supplementary files (Rummagene). Names were converted to human gene symbols, whatever the organism studied; row order is not kept.

Column: 41598_2023_33329_MOESM1_ESM.xlsx-Editing_Check_Oligos-Gene; 41598_2023_33329_MOESM1_ESM.xlsx-EditingRate_by_sgRNA-Gene; 41598_2023_33329_MOESM1_ESM.xlsx-MDA-MB-231_Dual_CRISPR_Counts-target_a_id; 41598_2023_33329_MOESM1_ESM.xlsx-MDA-MB-231_Dual_CRISPR_Counts-target_b_id; 41598_2023_33329_MOESM1_ESM.xlsx-MDA-MB-468_Dual_CRISPR_Counts-target_a_id; and 5 more
Caption: experiment had been identified previously, with three partial exceptions. One interaction between CDK8 and CDK**1**  Supplementary Tables
Genes (26): EZH2, CDK19, CDK13, CDK5, TGFBR1, CDK15, AR, CDK14, CDK12, CDK6, PRMT5, CDK8, CDK1, CDK11A, CDK9, CDK4, CDK17, CDK7, PARP1, CDK3, CDK16, CDK11B, CDK18, CDK2, CDK10, CDK20

Column: 41598_2023_33329_MOESM1_ESM.xlsx-New_CellCycle_Genes-Gene
Caption: experiment had been identified previously, with three partial exceptions. One interaction between CDK8 and CDK**1**  Supplementary Tables
Genes (182): UBE2S, NQO1, NABP1, KIF18A, H1-4, PSMA3, CCN1, VEGFA, PCSK7, DBF4, DDX11, PPIB, CAPZA1, MRPL13, RUMY3, SKA1, SDCBP, EIF5, HSPH1, HSP90AA1, PAWR, MCM10, NAV2, RND3, MRPL47, DDX17, TM4SF1, AHNAK2, FBXO5, ANTXR2, SREK1, KNSTRN, MYL9, TUBA1C, TLE4, JUN, GNG11, C21orf58, RSL24D1, MAP1LC3B, RASSF1, RFC3, SKP1, FLG, CCNL1, PSMA4, CREBRF, GPSM2, FAM111B, HSP90AB1, ADAMTS6, MMS22L, H1-5, SLC25A37, H2AC12, MYL12B, IL6, LENG8, ARHGAP11A, ANKRD36C, HSPD1, S100A10, HERPUD1, MYL12A, ATP13A3, KIF4A, NCAPG, TUBA1B, SLC4A7, CCDC85B, SRSF10, NUPR1, FGFBP1, RUMY4, DOCK5, PRDX1, SAPCD2, LIMCH1, TAX1BP1, MCM3, HSPA5, HSPA1A, CCN2, NUCLEOLIN, MT-ND4L, PTX3, HYLS1, PIMREG, ANXA1, G0S2, SFI1, B2M, MED21, ZFAND2A, IFITM3, ANKRD36, SQSTM1, SPC25, KIF20A, NPM1, MGST1, CDKN2D, DNAJC8, TCF19, H2AC20, SNRPB2, UBALD2, TONSL, YWHAE, RACGAP1, SYPL1, UBB, CCDC144A, CCNL2, RFC4, E2F2, AREG, KRT16, ASPM, N4BP2L2, TTC1, CACYBP, SGO2, REEP4, XRCC2, ZNF165, FAM161A, SPDL1, BTG3, ANKRD1, SGO1, LAYN, CTSC, VMP1, LAPTM4A, STMN1, HMGB1, ARHGEF39, AKR1C1, BUB1B, NEURL1B, ZBTB20, COL7A1, MSH6, BTG1, H1-2, TXNL1, H1-1, TMBIM6, F3, LDHB, MRPS10, PRPF38B, AKAP12, MTCL2, OIP5, CDK6, ARF4, CCT6A, SEPTIN7, ENO1, C1orf56, KNL1, H1-3, POLA2, PNISR, CDT1, TPM2, CITED2, GPRC5A, INCENP, KLHL23, PSMC3IP, SPC24, CCNB1, DST, EIF3E, LRRC75A, FAM111A, NR2F2, PSMA2, INHBA

Column: 41598_2023_33329_MOESM1_ESM.xlsx-Physical_interaction_evidence-geneA
Caption: experiment had been identified previously, with three partial exceptions. One interaction between CDK8 and CDK**1**  Supplementary Tables
Genes (10): CDK4, CDK8, CDK12, CDK19, CDK7, CDK2, AR, CDK1, CDK11B, CDK15

Column: 41598_2023_33329_MOESM1_ESM.xlsx-Physical_interaction_evidence-geneB
Caption: experiment had been identified previously, with three partial exceptions. One interaction between CDK8 and CDK**1**  Supplementary Tables
Genes (7): CDK9, CDK8, CDK1, CDK6, CDK17, CDK7, PRMT5
